Gene lists read by software from the paper's tables and supplementary files (Rummagene). Names were converted to human gene symbols, whatever the organism studied; row order is not kept.

Genes (12): ADAM10, APP, BACE1, DLG4, GFAP, MAP2, PHF1, PHF13, PSEN1, SYP, VPS29, VPS35
Column: nihms-1519504.nxml--Antibody
Caption: Primary antibodies used in this paper are summarized in the **Table**  Antibodies used in the study4G8ADAM10APH1APPBACE1GFAPHT7Iba1MAP2NicastrinPen2PHF1PHF13PS1PSD95sAPPαsAPPβSYPVPS26bVPS29VPS35β-Actin

Paper: PMC6685773
